Paper: PMC12479254
Gene lists read by software from the paper's tables and supplementary files (Rummagene). Names were converted to human gene symbols, whatever the organism studied; row order is not kept.

Column: Table_1.xlsx-S2_DESeq2_tissue-Unnamed_2
Genes (86): ABCA9, ACACB, ADAM15, ATP2B2, BCL9L, BTRC, CAMK2D, CDK5RAP2, CGNL1, CLASP2, COL15A1, COPS5, CPZ, CSNK1G3, DAB2, DCUN1D4, DENND5B, EIF5, ETS1, F7, FADS2, FBLN2, FGD4, FGFR2, FOS, GCN1, GRN, HNRNPAB, HR, HSPA8, IDI1, IDO1, IVNS1ABP, LARP7, LGALS3, LIMCH1, LINGO1, LRP1, MARK3, MDH1, MFSD2A, MOV10, MRPL52, MXRA8, MYEF2, MYO18A, MYO5A, NCOR2, NPC1, NR1D2, PDE2A, PEAR1, PLPP3, POLE2, PROC, PRRC2B, PRUNE2, PSMD1, PTGES3, PTPN6, RBPJ, RPL14, RPL18A, RPS23, SAMSN1, SDHA, SDK1, SEC16A, SET, SLC12A7, SLC25A30, SLIT2, SNX5, SOAT1, SOS2, SPTY2D1, STRADA, TAGLN2, TCF12, TCP1, TENM3, TMC4, TRIM37, UCHL5, ZEB1, ZNF142

Column: Table_1.xlsx-S3_DESeq2_blood-Unnamed_2
Genes (158): ACVRL1, ADGRE5, ADGRG1, AFAP1L1, AK2, ANO10, ANO6, AOAH, APOE, ARHGAP11A, ARHGAP30, ARHGDIB, ARHGEF18, ARPC4, ATP6V0A4, BCAM, BLNK, BUB1B, CACNA1S, CCT7, CD2, CD3E, CD4, CD6, CD8B, CD96, CEP170, CFB, CHI3L2, CMTM3, CREB3L1, CTSZ, CX3CR1, DCPS, DEF6, DHPS, DNAH17, DNAH7, DNMT1, DOCK7, DPCD, DPYSL3, EIF3J, EIF4G1, ELL, EMP3, ESPL1, ESYT1, EVL, F13A1, FBLN5, FBXO6, FCER1G, FCER2, FEM1A, FGFR1, FN1, FNBP1, FOLR2, GATA3, GEMIN8, GFI1B, GRK4, GTF2I, GZMM, HARS2, IER2, IGSF9, IL27RA, IL2RB, ITM2C, KDM5B, LAG3, LARP1, LIN37, LRRC8D, MCM6, MED27, MEF2B, MORC2, MRC1, MS4A8, MSH6, MYH11, NDC80, NDUFS1, NKTR, NKX2-5, NOLC1, NOTCH3, NRROS, NUSAP1, PARP1, PAX5, PEDS1, PID1, PLCB2, PLCG2, PLK1, PLXNB1, PMEPA1, PNRC1, POLR2A, POLR3E, PRF1, PRPF8, PTPRCAP, RASA3, RASGRP4, RFX2, RHBDD3, RND3, RNF10, RNF213, RPL22, S100A11, S100A4, SEC31A, SELENOO, SEMA7A, SF1, SLC44A2, SLC60A1, SMPD3, SPARCL1, SPIC, SPN, SRI, ST6GALNAC2, SUGP2, SWAP70, TAF15, TAGAP, TAPBP, TARM1, TBC1D14, TBX21, TBXA2R, TLK2, TMEM94, TMUB1, TNFRSF1B, TOP2A, TPX2, TRPV2, TSC22D4, TSR1, TTC7A, UBASH3A, VPS29, VPS50, VRK1, WDR1, YEATS2, ZNF207, ZNF296, ZNF318, ZNF408
